Gene lists read by software from the paper's tables and supplementary files (Rummagene). Names were converted to human gene symbols, whatever the organism studied; row order is not kept.

Genes (28): AKTIP, BBS2, CBFB, CFDP1, COG4, CTRB2, ESRP2, FBXL8, FTO, GLG1, GNAO1, HSDL1, HSF4, HYDIN, LPCAT2, MMP2, MT3, NUDT21, NUP93, RBL2, SALL1, SLC6A2, SNX20, ST3GAL2, TMEM170A, TOX3, VAC14, WDR59
Column: AGE-51-423-s001.docx-1-Gene1
Caption: genotyping. Primers were designed to amplify the SNP and flanking DNA by PCR (Table **S1**)  Table S1 PCR primers used for SNP genotyping of the cpp mutation candidate region in UCD cpp.003 individuals. Table S2 Protein‐coding chicken genes in the 4.9 Mb linked cpp mutation candidate region on GGA 11  Click here for additional data file

Paper: PMC7317479
